Paper: PMC4914109 (part 2 of 3)
Source: Rummagene, which extracts columns of genes from supplementary tables. Genes are given as human symbols even where the study used another organism, and not in the table's order.

Column: supp_gkw263_nar-03094-met-n-2015-File009.xlsx-Table_S4-Unnamed_8
Caption: SUPPLEMENTARY DATA
Genes (1654): PHTF2, RHBDF2, OXR1, FHL2, CDH1, SYNE2, MPV17, MYOC, UAP1, TMEM127, PYGM, TAGAP, NDUFAB1, NFKB2, PPM1N, RTN2, ATP5MJ, MAPK13, ACTB, COL12A1, SLA2, LFNG, CLEC7A, TXLNB, COL4A1, BTNL9, NUMB, SLC9A7, SELL, SERP1, RASAL3, FBLN2, CORO6, PBX1, MYOM3, AKAP9, COX5B, SMARCA1, VXN, HLA-C, ATP2A1, CASZ1, APOBEC3A, APBA2, PHYHD1, NUF2, ADIPOR1, ACSL1, ERI3, SEC61G, RTN4, DSC2, TMC8, COX7A2, NEK10, CDC25B, SMAP2, RYR3, ZNF181, SH3BGR, TNNC2, SIM1, CPOX, NEMF, TPT1, PSD4, TYRP1, TNFRSF10C, SCOC, RASGRP4, MBP, MYOZ1, CD96, HVCN1, FABP3, GHR, SEPTIN10, SH3D19, TMEM150C, LMNB1, EPM2A, LAT2, VAV3, MYO1F, LUC7L2, NUAK1, PARP2, ASF1B, CSF3R, AMOTL1, FMNL1, VNN2, RBFOX2, NLGN3, LEF1, C3, MAP4, OAS1, ROPN1L, DOCK2, GAS6, TNS2, ST3GAL3, PPM1J, DCN, TRIM45, SDK2, VPS29, MYO9B, TREM1, NKX3-1, CEP85L, BMPR1A, SGCB, EYA4, PGGHG, CASP8, PLEK2, VEGFA, SEMA3C, OBSL1, TNFRSF1B, MCTP2, NFATC2, ADD3, PRKCZ, KEL, FN1, ADCY7, LHFPL6, NRN1, MEGF10, EFEMP2, EFEMP1, NOD2, MBNL1, CNN2, PPIL6, DENND3, SOX6, TRIM58, FAS, CFL2, PRKN, FGD3, PCGF5, RBM47, MLIP, BNIP3, SESN1, ATP1A3, RWDD1, PTPRM, ZHX1, UNC13D, NBEA, EMCN, RAMP2, BOLA3, EIF2B3, LAIR1, CRYAB, MFN2, MYLK3, MYBPC1, GTF3C6, ATP5MC3, FARP1, SEMA6D, NFYB, ARPP21, REEP5, C9orf78, ABCC12, RPS17, PIK3R3, AMPD1, IL4R, CLIC3, COBL, ST3GAL6, JAML, PARD3, ADAM8, COL4A2, GYPA, CNPY3, VSIG1, KCNN2, CMYA5, RCAN2, MAP4K3, TACC2, SLC16A6, KIAA1217, TM4SF1, SLC1A3, ACAT1, PDHX, FAT1, GRB14, TRPV2, FCN1, TMEM176A, ATG16L2, BLTP1, R3HDM4, RCAN3, TC2N, SMOC2, POPDC1, PYGL, PROK2, TLCD4, TPD52L1, CXCR4, PDZK1IP1, MAPT, HECTD2, ABI3BP, IFIT1, MNDA, SLC6A1, LGR4, SERINC5, BANK1, MANBA, IL10RA, TEAD3, USP13, ME1, IQGAP2, HFM1, MYH3, SNCB, FNDC5, FGF13, CYC1, SLC31A2, ANAPC15, PELI2, ANTXR1, DIXDC1, CAV1, COL5A1, COL1A2, C1RL, CMBL, JPH1, KLHL18, LPXN, ENAH, RNASE1, CLASP2, ANK2, ERAP2, TP63, IL21R, RNF149, CTSF, NAV2, MTSS2, YWHAE, HSH2D, SLC25A12, FGD4, NACA, NEDD4, FHIT, REPS2, SLIT2, PFKM, RPS27L, TMEM229B, HINT3, EFHD2, ADGRE2, PARD3B, RIMS1, FCGR2B, TAFA2, PLCB2, NOSTRIN, HBG2, LY9, CHI3L1, SMIM20, SIM2, HTRA1, DPYSL3, ADH1B, COL3A1, C1orf21, DDAH1, APBB1IP, POLR2K, ALOX5AP, ARHGAP45, PABPC1L, TRIM55, RPS6KA1, NEBL, COPZ2, GULP1, NIPSNAP2, FLI1, DNAJB1, DISC1, CCNJL, ADA2, ACHE, CD3D, CACNA2D4, MBOAT2, SGCD, LAMA2, GFI1, TKT, PEBP4, PLSCR4, GFI1B, MGAM, KALRN, MDFIC, TMLHE, COPS9, TBX1, MYL3, CACNB1, SUSD6, IGSF6, NCR3, IRX3, CEP70, RGS5, CD28, CYRIA, ELF1, MITF, S100A1, UTP11, COL4A3, CHST11, RASSF2, OSBPL9, PTPN3, PLA2G7, SYNM, IL7R, FGR, DDIT4L, PDK3, CHRDL1, CDH23, IGFBP5, CAMSAP2, PAM, LRRC7, TBXAS1, CEP112, SLC2A4, FOCAD, MYH10, ZNF385B, ACTN3, GPR132, PMP22, PTS, LY86, MLF1, PSMC2, RNF7, B3GNT5, NMNAT2, PLCD4, MRAS, AK3, COLEC12, AQP9, QPCT, TULP3, PRKAG3, DENND1C, STAC3, DNAJB6, HTATSF1, PDE3B, ADGRG3, HLA-DPB1, KRT5, PKD2L2, ADGRE3, STEAP1, SNX10, KBTBD12, SASH1, ADSS1, MISFA, TNNT3, RSPO3, EPAS1, IL17D, LYSMD3, MCEMP1, BHLHE41, HPS3, LYN, ANO2, RAVER2, CARS2, SMIM19, MEI1, GPD1L, ACTN1, MAST2, ABO, MYOM1, SMIM30, HBB, KCNE3, STOX2, MIPOL1, FSTL1, UQCC6, S100A8, SLAMF7, KIF21B, HSPB7, SLC25A37, GKAP1, RIPK2, ATRNL1, XIRP2, ATP1A2, AKR1C2, MCUB, FKBP3, SDC4, ABLIM2, INPP4B, LILRA5, FCMR, PFN2, CAMK2B, ITGB2, BID, IFRD1, SLC11A1, MYH7, ETS1, FBXO7, MRPL37, FHIP1A, CCL5, FH, BMP4, PIK3CD, NPHP1, FNBP1L, TCEA3, MYL11, TMEM156, AKAP6, CCDC80, MASP1, SCN1B, UBASH3A, PROX1, VSIG10, MEF2D, USP16, TOMM7, MAGI1, ADCY1, MX1, TMEM108, GALNT3, PPP1R27, CEACAM4, FGFR1, TMEM52, CSK, CSRP3, ANK1, GAPDH, TSPAN5, TNFSF13B, SLC36A2, UBASH3B, CIMIP2B, CFAP70, ATP2B2, CX3CR1, MECOM, LPL, SH3KBP1, ANP32A, DNAJB5, CFAP92, CYTIP, EYA1, ACADSB, AGL, LSP1, CUTC, BCL2L1, JAK3, CNN3, ERICH1, PLAC8, CECR2, CLCN1, OSBPL6, GPD1, THAP9, CDHR4, IGFBP6, PLB1, TMEM70, TSPAN3, DPP8, FOS, FILIP1L, OXNAD1, NAALADL2, VIT, RNF180, NHERF1, PDZD2, ZFPM2, CNKSR1, IL1B, SPX, CR1L, SNTA1, SMTNL1, RAB37, PFDN4, NOS1, ERG, CD34, KYAT3, KCNAB2, CACNA1S, NFU1, GRSF1, CDC42SE1, AMOT, SERPINF1, FCHSD1, CCDC125, IL12RB1, POLDIP2, GNA11, CHCHD10, LRRFIP2, TNNI1, GNAT1, PTK2B, SYPL2, CDNF, DAPP1, HOMER2, RBFOX1, ATP1B1, HSPB1, CASP1, TRAF3IP3, NBEAL2, DDX1, MCF2L, ITGB7, COX7A1, SH3BGRL3, CUL3, PRDM1, IP6K3, SECTM1, ENPP5, PRKAR2B, TPGS2, RPL3L, LARGE1, STAT4, ENO3, KTN1, MYL6B, CAP2, AQP7, STRAP, SLC6A9, IGF2BP3, KLHL6, CAPZA2, NELL2, VIPR1, CAV3, SLC7A8, HSPB8, CRAT, GRK6, GZMB, FCGR3A, ALDH3A1, PKIA, BZW2, S1PR5, ACOX2, F8, NCF2, SH2D3C, MAPK12, ST8SIA5, RHOBTB3, ITGAM, SFI1, SELPLG, MARCHF1, MAPK6, FPR1, SIX1, SCML4, CD79A, NDUFB9, ACTA1, MX2, SEMA6A, MEF2C, DAAM2, RPL3, MRPL15, ALAS2, HEY2, PFKFB1, CLTCL1, PXDN, GRB10, NIBAN3, PANK1, VGLL2, SLC25A4, SCARA5, KCNQ1, MAP1B, TRDN, CFAP46, CD37, MSRB3, ZNF101, GADL1, MYO18B, BTN3A2, E2F2, GAMT, VWCE, FERMT3, PRPH, DMD, GSN, SYNC, CISD1, AAMDC, CASQ2, NECAB3, TJP1, LILRB1, FCER1G, SEMA5A, MYBPC2, NRAP, EPHB1, ASB14, RFFL, TAP1, SQSTM1, CARD16, RASGEF1B, CYTH4, POPDC3, KCNMA1, STK26, SIX4, THBS1, ARHGAP9, PPP1R12B, NDUFA10, UNC45B, A2M, PGD, RSL24D1, PSMC6, YAP1, SPEG, SLC46A2, PPP2R2B, ZFHX4, FILIP1, RYR1, TTC39C, ACTC1, RASSF8, HOMER1, TNNC1, ZNF302, PLCG2, MICAL2, WNK2, MFAP4, HADHB, MKI67, KIAA0513, LYZ, PALS1, SPTBN1, PHYH, VCAN, ADGRG5, NFIX, IGDCC4, ART3, CAND2, GRIP2, MAOB, MRPL20, TTC7B, KCTD9, RETREG1, ATPAF1, ASPH, ZNF106, SERPINB9, MYL12A, LAMP3, PIEZO1, RBIS, AOPEP, PRKCD, MBOAT7, SELENOW, CYFIP2, LRP1B, NRM, ALPL, DMRT2, HBD, IL1R2, TMEM182, RPL27, KLHL40, PYHIN1, SKIL, TRIM14, STAU2, TEAD1, FAM117A, TSPAN32, ANO5, RPS24, EEF1B2, LAMB2, SAMD4A, PTAFR, ITGB1BP2, PLPP3, RRAGD, MAP3K20, CADPS2, LRP6, CPNE5, TMEM154, EPB41L2, RASGRP2, RPL23, PHOSPHO1, MYL2, AK6, LIMK2, LTAP1, PLS3, PTGR1, CLUH, AQP4, GYPB, EMILIN2, PTPRC, MYH8, RUNX1T1, SEL1L3, SLC16A1, MPZL3, PDE4D, MYD88, MYO1G, ETFDH, FLNC, ALPK1, HCK, NFIA, SKAP2, ITGA11, CCDC69, DLG2, TBC1D4, MRPL46, DOK3, DCAF12, ARHGAP42, COL7A1, S100A11, ABTB2, MET, SPACA6, CD4, PDK2, SPAG16, MYL1, SERPINB1, CLSTN3, WDR76, PPARGC1A, PLA2G4C, MGST1, RAPH1, TSPAN7, PTP4A1, PDZRN3, USP54, TRABD2A, INKA2, MRE11, MRPL13, SMC1B, CAMK4, NKAIN2, DCAF6, HPSE, KCTD14, SIPA1L1, ZNF532, ASCC2, CA14, EPB42, MS4A6A, WBP1L, ERBB4, MYO10, CDA, PHKA1, JPH2, LIMCH1, LYL1, SELENOP, SVIL, DUSP18, DAB2IP, DNAJC6, PKNOX2, RASL12, STYXL2, ZFYVE9, PKM, STK17B, LSMEM1, SMYD1, DGKA, RPL31, MRPS22, ITGAX, LTBP1, CMC1, SIGIRR, CPED1, WIPF3, SPG7, CFP, SMTN, KCNMB3, SLC9A2, CLIC5, GALNT6, ZNF768, IKZF1, YIPF7, BEST1, HJV, GATM, TRIM63, PSMA4, PER1, TMTC1, LAMA4, BACH2, CA3, GOT2, CFAP61, KLRD1, NDUFB5, SACS, PRKCB, P4HA2, CFH, INSIG1, KCNH1, PPA1, BIN1, USP6, FRMD6, HEMGN, CYP4F2, ROBO2, FKBP7, MB, SNCA, OSBPL1A, ELOC, PILRA, GYG1, SLC2A3, MYH14, MYO1B, KCNT1, FMO2, RNF150, ATP2C1, SLC4A10, RIPOR2, IL6ST, SCP2, ST6GAL1, PRMT2IP, FLACC1, PHKG1, ADIRF, SCN7A, RAB31, MYH6, FCAR, TRIM54, TMEM237, OASL, NCKAP1, GLT1D1, SAMD3, ADTRP, CSDE1, TIAM1, GPRC5B, ME3, EGFR, CHRNB1, NFE2, ATP5MC1, TIMM44, POLE2, THBS4, ATP8B1, STK4, IL2RG, FBXW7, BIN2, COX6C, EOMES, DMPK, MAPRE3, HLA-DRB1, SYNE1, SLC47A1, PCMT1, FAM13A, NEDD9, DST, ADGRL2, MTRF1L, PDPN, UBXN7, GUCY1A2, DRC3, SLC20A2, ADPRHL1, CIBAR1, FGGY, KRT23, TYMP, NFIB, CDH13, SGK1, NLRP12, SHISAL2A, PALLD, FAM107B, NDUFS1, PPP1R1A, CIART, SLC19A1, STK10, BIRC3, ACOT11, SLCO5A1, THOC5, ADGRF5, ELOVL5, PIM1, ZNF385A, PIK3AP1, PDGFRA, MYL4, FBP1, FAM234A, CD247, PIK3CG, CAP1, CNR2, TREML2, CD86, SLC1A5, LRRC2, SEPTIN6, COL5A2, CD14, LILRB3, PTPRJ, SH3BGRL, MPC2, NCF4, DDX60L, ADH1C, ESRRG, NDUFA5, DAP, EVI2B, ITIH5, KIF1B, CXCR2, TPM2, MYH2, NOVA1, BNIP3L, BNC2, ITK, LCK, SOBP, FOXP2, ARHGAP29, PHLDB1, EPHX2, FANCD2, PACSIN3, APOD, SLC14A1, ATP5MK, ZBP1, IMPDH1, UNC13B, SLA, DPEP2, RHOBTB1, MYADM, AFAP1L1, PYGO1, MYLK, CMTM7, ITGAL, PCNT, SRL, SNX20, TACC3, BIVM, KDR, FLT1, MYH4, RASSF5, COL6A3, MYO18A, SYNPO2L, SLC19A2, SEPTIN1, PLEC, BTBD1, PHC2, GRAMD1C, HIBCH, GRAP2, CSF2RB, LRP4, NDUFA6, PRR5L, HACD4, LST1, AR, LCP1, TRIP10, TLN2, HLA-G, TTLL7, LRRTM4, CAMK1D, BOLL, MACF1, ZNF91, MAN2B2, CARHSP1, LIFR, RPL9, MYOM2, HBA1, RND3, CATSPERG, PITX2, PTPN22, ABCA6, VWF, RARB, AKAP1, ANKRD2, RRAD, SPATS2L, GBP3, PTPRG, ID2, VAPB, DLD, MRPS7, GNAI2, OSBP2, DAG1, UNC93B1, FAM13C, AMPD2, PTGS2, MYOZ3, PARP15, PCYOX1, MLKL, AQP3, ASB2, BPI, COL28A1, PTPRE, GNPAT, LDB2, PDLIM5, HLA-A, INPP5D, FBLN5, ASB11, ZBTB47, VPS72, MFAP5, KCNQ5, NDRG2, GLRX, S100A13, RASAL2, CMTM6, RCBTB2, ROBO1, DNAI4, FYTTD1, RAB11FIP4, COQ6, CHI3L2, MIMS1, NRP1, FANCA, ANK3, NMD3, AUH, PDLIM3, SLC7A7, ST8SIA4, IL16, SLMAP, TRPM2, RABGAP1L, HAVCR2, THEMIS2, CREB5, IRF1, EML1, COXFA4, ERP27, PARVA, IL5RA, GPX3, ETFRF1, BCL11A, ASAP1, IL1RN, LILRA2, CAV2, XPO4, ZNF217, ITGB1, NNT, SLC37A4, RPS8, PTPN6, UCHL3, HSPA2, NYAP2, PLXNC1, P2RX7, SLC24A4, MAP4K1, SIGLEC9, ITGA4, PARVG, SLC4A1, ZBTB16, SH2B2, GCA, GLMP, PTPN14, WDPCP, CDH5, CUL2, LDHA, MCU, SUB1, TRAT1, MYB, DENND2D, CNTNAP3, DCBLD2, EEIG1, PAG1, USP40, SPI1, PAX7, KCNS3, RRM2, GDAP1, STIL, MMP2, SARAF, RPRD1A, PNKD, EXOC6, FCGR2A, MRPS15, C14orf39, AKNA, FAT3, NDUFC1, ARPC3, MPIG6B, LGR5, INSR, CD3G, TRIM72, AFF2, MICAL1, FRMD4A, GIMAP5, CXCL12, COL19A1, TBC1D8, CYYR1, RBMS3, INPP5A, FCRL3, B3GALNT2, CHRNG, THRB, LDB3, DCLRE1B, MTUS1, SLC38A3, RTCA, RAC2, MMP9, TLR10, ABCA8, PLK2, ADGRA3, CHST15, LRRC20, ANPEP, PDCL3, TNS1, LBH, SLC25A3, FXR1, BANP, PERM1, TNNI2, RASGRP1, CIDEB, SEMA4D, NABP1, STX3, ATP5PF, ITGB6, POPDC2, DBI, ZNF462, MRPS28, CAMK2A, JAM2, FLRT2, SSPN, COPS8, TMCC2, COMMD6, FSD2, ANOS1, NEIL3, RUNX1, DUSP26, NLRC3, KIF21A, IFT88, RUBCN, SCCPDH, ATP5ME, GSTM5, CACNA2D1, SORBS1, STRIP2, CEACAM3, MCEE, GLIPR2, EMC2, CEP85, MARCHF8, JCHAIN, IGF2, HSPG2, CASQ1, ACTN2, VPS50, LONRF2, CRYBG1, RGS19, SGCE, GPNMB, FGD2, GSTM4, FBN1, GREB1L, ST6GALNAC6, CKB, PREX1, SIRPB2, ARHGAP15, CXCL14, DOK5, NDUFB3, DENND2C, BICC1, COQ8A, PIK3R1, ADAM23, VDAC2, SYNPO, UCP3, ACD, EPB41, ECI1, MYH13, SPNS3, CA1, TPM3, GSTA4, ALPK3, POU2AF1, TCL1A, SP140, ROR1, SLC7A2, ANKS1B, RORC, LAMC1, WAS, CYP4F3, TTN, PRKACB, SAR1B, CCDC142, PDE11A, TENM3, KRT73, GNLY, USP2, NDFIP2, JAKMIP2, G6PD, ATF4, STING1, ITPKB, PPP3CB, KIR3DL1, AKR1B1, ANKRD26, FCGR3B, FAM228B, COL6A1, REEP1, CD22, UQCRFS1, UBR3, NTN4, TPRKB, LMO7, ATL2, PRRX1, MLC1, NKAIN1, KLF1, SCN4A, IDNK, SGCA, GCSAM, ANKRD13D, CTSS, ENTREP1, MS4A1, EEF1A2, CCDC141, CCDC7, CD36, ALOX5, GNG2, TBX3, PCM1, NOL4L, MYLK2, NDUFS3, AFF3, ZNF358, CLSTN1, RIF1, GCNT1, ARHGAP19, SLC16A7, SEMA6C, PIK3R5, PTPRB, DNAAF9, PHACTR1, VSTM1, GAREM1, ELF4, SLC30A9, POU2F2, HSD17B11, HLA-DQA2, DTWD2, GRK3, DES, BICDL1, ELAPOR1, EPB41L5, NEXN, APIP, TBX15, MAST3, SUCLA2, FCRL5, LIMS1, ATP2A2, LSM5, MS4A3, RHOJ, RAP1GAP2, IPO5, LPCAT1, GAS2, PPP1R1C, SERPINA1, ST3GAL1, UACA, KLHDC2, HDAC4, SIGLEC10, OBSCN, ARAP2, SP100, GNAI1, ANKRD44, APBB2, NREP, CACNA2D3, LTBP4, CYCS, TUBA1A, TMC6, ALCAM, NEDD4L, KYNU, MBNL3, SPDYA, LYRM7, ATP2A3, GNAL, PRAM1, HCLS1, NADK2, CD3E, GPT2, FYN, MAMSTR, TMEM38A, MRPS33, COX10, TAGLN2, KCNJ15, IKZF3, STAG3, PDGFRB, PWWP3B, TLE3, ANKRD55, MYPN, FBXO3, C18orf32, SERINC2, RP9, CELF2, PLBD1, PELI1, ANKRD30B, ALDOA, LAPTM4B, SRPK3, SNX11, ADAP1, TMEM120B, CPVL, IGFN1, SH3BP5, PABIR2, TESC, GAB3, HTATIP2, LAMB1, SP110, TOR1AIP1, CALCRL, P2RX1, TNFAIP8, TCF7, LTB, TACC1, LILRB2, PZP, KRT1, ANKMY1, PRRG4, MANSC1, LIMS2, CUL5, FHL1, CSF2RA, CR1, TUBB1, TARS3, CALD1, SIDT1, ABCC9, KHDRBS3, TMEM176B, NRG4, CCDC88C, SDC2, SH3BP1, SKAP1, UQCRB, XAF1, PPFIBP1, ARHGAP25, ARHGEF12, MGST3, TPM1, PLCB4, WWTR1, ARHGAP28, FYB1, RPL11, TBX21, DEPTOR, CKMT2, RPL35, MACROD2, CORO1A, PDE4DIP, MRPL51, NDUFS4, CDC42BPA, LIN52, IRF8, ACADM, PLEKHG3, FCN2, SLC25A27, CKM, MAMLD1, HSPA4L, SIRPA, RUBCNL, SPRY1, GPN2, ICAM3, COX17, RNASET2, AURKA, ALDH3B1, PTGS1, LITAF, PDLIM2, NEB, RET, ZAP70, CARD11, CHRNA1, CMTM3, HAVCR1, C1S, RPS6KA2, ITGBL1, GMIP, LRRC25, TIE1, ACYP2, NKIRAS1, ECHDC1, SCARB2, MAGI2, HDLBP, RBM24, COL15A1, BTK, DPM2, NADK, TNNT1, MYH7B, FHOD3, ADCY2, CCR7, SLC24A3, ZC3H12C, PGM1, VLDLR, CYRIB, PBRM1, BEND7, ACRBP, SCIMP, MTIF3, MPDZ, SLC25A30, CD6, DRC8, GPR160

Column: supp_gkw263_nar-03094-met-n-2015-File009.xlsx-Table_S4-Unnamed_9
Caption: SUPPLEMENTARY DATA
Genes (1649): BOLA3, AQP7, COL4A2, COPZ2, EIF2B3, CUL5, IGSF6, LAMA4, ENO3, PDE11A, IGFN1, MYL1, RAPH1, SYNE2, TXLNB, SYNC, IMPDH1, EML1, ANO2, ADIRF, GALNT6, SUB1, PROX1, PHKA1, USP16, ASB2, ELOC, FILIP1, ALDH3A1, FCGR2A, CYYR1, ADGRG5, SERPINA1, CSRP3, TULP3, FCAR, ATP2A3, CD247, CFAP46, CSF2RA, FARP1, COL4A3, ENAH, BLTP1, MRPS7, FCGR2B, MET, GRK3, BCL11A, SEMA5A, ITGBL1, STK4, FCGR3B, STX3, PPFIBP1, ASB11, HBB, MICAL1, PLS3, FRMD4A, PKM, MYH3, BIN1, TSPAN32, SLC9A2, GAPDH, LIMS2, BACH2, KLHL6, PCYOX1, FKBP3, FCN1, ACTC1, BTBD1, ETFDH, IRX3, KIAA1217, CCDC7, PDCL3, MMP2, GADL1, RABGAP1L, MCEE, TBX21, MTSS2, DPYSL3, NOS1, SCARB2, BEND7, MLF1, FCMR, RP9, RGS5, EFHD2, ALPK3, TRIM63, USP54, FBXW7, HLA-A, SP100, MMP9, SDC4, COL12A1, CPOX, KYNU, PRKCB, CMYA5, RAB11FIP4, CLTCL1, CD4, NEDD4, COX7A1, NFIA, RHBDF2, SH3BP1, E2F2, TPT1, ZNF106, USP13, ZBTB47, FHIP1A, PDZK1IP1, ALCAM, FOXP2, SACS, SIX1, RBMS3, RCAN2, PALS1, PELI2, FABP3, CTSS, ACOX2, CACNA1S, ITGB1, ATRNL1, PLSCR4, SMAP2, REEP5, RASGEF1B, PLEK2, CR1, MYO10, PERM1, KIF21A, PDK2, TNNI2, COL5A1, BNIP3L, LSM5, UQCRFS1, NDUFAB1, MPZL3, TM4SF1, C9orf78, COX17, GCSAM, ZNF768, S100A13, SIRPB2, JAM2, CUTC, ASAP1, DNAJB5, PGM1, CAMK2B, CXCL12, ARHGAP29, PTPN6, TMEM237, RGS19, AMPD1, ATP5PF, TLCD4, PLXNC1, RTN2, TSPAN5, FLRT2, EGFR, ALDH3B1, P2RX7, PABPC1L, RBFOX1, AKAP6, NIPSNAP2, PPP2R2B, IQGAP2, CELF2, RPS6KA2, DNAAF9, IL5RA, DMRT2, ANTXR1, GATM, RORC, AQP4, NBEA, MECOM, DNAJB6, UBASH3A, PARD3B, DENND3, FBP1, HFM1, LY86, DDX60L, PPARGC1A, NUAK1, PBRM1, MRPS33, RIMS1, SPX, MYO1F, RTCA, DOK3, NCF4, MCF2L, TPD52L1, INPP5D, UNC93B1, USP40, HSPB7, ADCY2, TMEM229B, KCNE3, EPB41L5, STAG3, CLUH, EMILIN2, SLA, TMEM154, RASSF8, MRE11, CAMK2A, LAMC1, DDX1, SH3D19, NDUFA6, WBP1L, S1PR5, GALNT3, THOC5, NRN1, CRYAB, DAP, FANCA, RRAD, SLC46A2, ADPRHL1, AMOT, CFH, MS4A1, TPGS2, NADK, FHOD3, SCN4A, CLIC5, GPR132, KLHL40, SECTM1, STIL, TIMM44, VLDLR, FERMT3, PREX1, ACOT11, GULP1, TRIP10, KCNAB2, ENPP5, RASL12, TRDN, TRIM14, NABP1, TNNC2, ERBB4, C18orf32, ARHGAP15, RRM2, MACROD2, FAT1, PZP, AR, CPNE5, IL1RN, STEAP1, CNKSR1, MCU, VPS72, TMEM156, RAMP2, NBEAL2, YIPF7, AGBL1, TCF7, RIPK2, MRPS28, GFI1B, DENND2C, SELL, LPXN, SNCA, MYL6B, GKAP1, LILRB2, PTAFR, NDFIP2, CDC42SE1, TNNI1, SLC19A1, MRPL37, NDUFA10, LY9, GCNT1, BMPR1A, GLIPR2, HOMER1, VXN, PSMC6, KRT1, PLEKHG3, MRAS, GPN2, RASGRP1, PRDM1, ERICH1, PLCB2, HIBCH, FCER1G, CYRIB, INPP4B, SLC25A37, LYN, AURKA, COQ6, SLC7A8, CORO6, ITGAL, UBR3, FAM13A, AGL, OXR1, MISFA, UBXN7, ZFPM2, VPS29, TRIM45, LPCAT1, PSMA4, NNT, OBSL1, MX1, ST6GAL1, TLN2, CXCR2, LRRC2, SMC1B, CATSPERG, CFP, ADCY1, FKBP7, PPP1R27, HLA-DRB1, RHOBTB1, UBASH3B, CD34, EMC2, MPV17, TIE1, COL3A1, RSL24D1, TSPAN3, SEMA4D, CHRNB1, PTPN14, FGD4, CD14, EOMES, GNAI1, IL6ST, MAOB, CASP1, CIBAR1, DDIT4L, GUCY1A2, STAU2, ABI3BP, BICDL1, C1S, STOX2, PLCD4, NDUFB3, NUF2, KCNMA1, SLC7A7, HSPB8, FAM228B, NAALADL2, KHDRBS3, MITF, IGFBP5, KTN1, RPS24, CFAP70, LDHA, ZFHX4, GRAMD1C, LRRTM4, PHC2, MYH4, FAM13C, SRL, PRKAR2B, PTK2B, ATP2B2, PER1, PRKACB, BANP, NKAIN2, BNC2, HEY2, CPED1, B3GALNT2, TMLHE, FSTL1, DLG2, TUBA1A, AFAP1L1, QPCT, APBA2, PRMT2IP, TBC1D4, COL4A1, IGFBP6, PIEZO1, NYAP2, S100A1, MYL12A, GSTM5, ITIH5, SLC25A3, NDUFC1, NREP, ANKRD26, ACTN1, ECHDC1, UCP3, PACSIN3, SLC25A4, NRAP, PIK3R3, GLT1D1, MYH8, ADCY7, PITX2, GAMT, TMEM70, INSR, FOCAD, DMD, SIGLEC5, FBLN2, MIPOL1, PAG1, HLA-DQA2, SNCB, IL4R, CHCHD10, CX3CR1, TNNC1, KIF1B, TMEM52, NLGN3, ANPEP, TNNT1, KIF21B, CA3, VDAC2, RASSF5, NECAB3, ZNF385B, ABCC9, COL7A1, GIMAP5, CHRDL1, ZNF91, ST8SIA4, RBIS, IDNK, ST3GAL6, PFKM, HBG2, AMPD2, STK26, CAP2, IGF2BP3, SNX10, PARP2, COL19A1, IFRD1, GNG2, NIBAN3, PRKCD, IPO5, SERP1, RYR3, CSF3R, CACNA2D3, ATP1A2, MYL4, PDK3, GNAI2, CLEC7A, ANK3, ACRBP, KCNQ1, ST3GAL3, MYO1G, LGR5, XPO4, TACC1, MYH13, PIM1, KLF1, SPACA6, DCLRE1B, CALCRL, CHST11, NADK2, SMTN, KRT73, SLCO5A1, DTWD2, NDRG2, STING1, FGGY, COL1A2, LRP4, APOD, SP140, MYO18B, FHL1, ADSS1, PRKAG3, KEL, ZNF358, CASQ1, TACC2, NOL4L, PIK3R5, ARHGAP25, LBH, GDAP1, NMNAT2, NOSTRIN, RNF7, SGCB, CHRNA1, CCR7, DENND2D, TYRP1, FXR1, SLC2A4, CAV2, ETS1, BICC1, MAP4K1, CFL2, ERAP2, ATP5MK, PLK2, LAT2, SIM1, OSBP2, POU2F2, LTAP1, COPS9, GREB1L, KCTD9, SH3BP5, VSIG10, NACA, RPS17, COX10, COLEC12, KCNMB3, GAS2, RPL23, PTPRC, SLC25A30, APOBEC3A, SCML4, PTPRB, JPH2, ITGA11, TMEM120B, OAS1, CEP112, ASCC2, DSC2, PXDN, HLA-DPB1, SAR1B, IL12RB1, ZAP70, TNS2, ADAP1, GFI1, KALRN, SMIM30, UAP1, PARVA, TP63, CARD11, EPHX2, IGF2, RIPOR2, ITGB2, SLC24A4, MDFIC, CSK, SNX11, MYPN, WNK2, PIK3AP1, LFNG, SLC47A1, IL1R2, NEMF, COL6A3, PSMC2, PRR5L, LTBP4, NELL2, ME3, NHERF1, SPRY1, F8, GYPB, ITGAM, CAP1, CFAP61, CNN2, RASAL2, SLC16A1, CYP4F3, DNAJB1, SP110, ARHGAP42, ZNF217, DCBLD2, USP2, MEGF10, PIK3CD, FGR, SFI1, SCOC, RPS8, ACTN3, MACF1, PLAC8, ZNF532, SCN1B, BTNL9, CYTH4, MGAM, PDZRN3, PAM, KDR, UNC45B, NMD3, CEP85, REPS2, ARPP21, AFF2, SCIMP, TMEM38A, ACADSB, IL16, SLC16A7, DPEP2, HDAC4, CXCR4, KIAA0513, ADTRP, PDLIM3, GTF3C6, GSTA4, CAPZA2, XAF1, MLKL, ATPAF1, LILRB1, HPSE, TMCC2, DAG1, GZMB, RAB31, PKD2L2, COX5B, MYLK2, PILRA, ANKRD55, HOMER2, ZBTB16, SHISAL2A, NDUFS4, LRRC20, RASGRP2, GYPA, CACNB1, SVIL, RBM24, SEMA3C, RARB, IKZF3, FGF13, PPA1, LIMCH1, ATP1A3, JCHAIN, SLC20A2, HCK, RCBTB2, FAM117A, ALOX5, CA14, SASH1, IL1B, TRPM2, RET, TPRKB, PAX7, CDH5, VIPR1, EXOC6, SERPINB9, KLHL18, SMTNL1, SLC1A3, SERINC2, CIDEB, EPB41L2, LRP1B, CAND2, NOD2, C14orf39, CASZ1, ATP5ME, CCL5, RAB37, LITAF, SH3KBP1, PRPH, TPM3, GPX3, SLC11A1, P4HA2, ROR1, POPDC1, CHI3L2, ZNF462, IL2RG, SH3BGRL, FHL2, IRF1, HSPA2, PANK1, PDLIM2, NFE2, P2RX1, MKI67, CFAP92, MFAP5, FCGR3A, SH2B2, SGCA, SLC4A1, SLC24A3, FAM234A, SLC36A2, FHIT, POPDC3, DOK5, MAST3, TESC, GCA, SQSTM1, TKT, TTC7B, CAMK4, TAGLN2, CEP85L, CLSTN3, DMPK, STK17B, FYB1, MNDA, TBX15, TREML2, MYOM3, ETFRF1, TMEM108, ARHGEF12, ME1, TBC1D8, SIGLEC9, LAMP3, SLC4A10, MICAL2, SPI1, SPG7, TAFA2, ELOVL5, GPRC5B, PHOSPHO1, NRM, NKX3-1, RNASET2, WWTR1, LEF1, TPM1, SIM2, ADGRE2, LIMS1, ATP8B1, RTN4, TRPV2, CSF2RB, ATL2, LCK, BTN3A2, DENND1C, TTC39C, CASQ2, MYH2, ADH1B, OASL, TARS3, TMEM127, VWCE, MBOAT7, IL17D, TRIM55, SGK1, CSDE1, SPNS3, LILRA5, KBTBD12, ITPKB, MEF2D, MYH10, ALPK1, MYB, CKM, NLRP12, FMNL1, RASGRP4, COMMD6, INPP5A, MAP4K3, FNBP1L, SLC2A3, CA1, CCNJL, NDUFB5, HACD4, SYNE1, TMEM150C, CDH13, CDNF, ATG16L2, FLI1, ACTA1, MAPK13, MANSC1, NFATC2, COL28A1, SELENOW, TRIM58, ZC3H12C, ADGRE3, NFU1, CIART, MAGI1, ADAM23, PKIA, VIT, FPR1, FBN1, GOT2, HLA-G, DES, ADIPOR1, MEI1, CAV3, CYP4F2, MBNL3, COL15A1, DIXDC1, SDC2, LAIR1, CUL2, CCDC88C, PPP1R1A, IL21R, PRAM1, CCDC141, MAN2B2, FBXO3, MAPK12, PTP4A1, CKB, GMIP, FSD2, PYGO1, TPM2, FNDC5, BNIP3, NEDD4L, UQCRB, DUSP26, SIPA1L1, FAS, VCAN, PDLIM5, AKAP9, KRT5, HTATSF1, ANAPC15, LCP1, CPVL, MYL3, FBXO7, DPM2, CD6, MAPK6, TACC3, CHI3L1, TTLL7, CEP70, MYO9B, CMBL, THAP9, DOCK2, PDHX, LPL, TMC6, DAAM2, CDA, SPEG, FYN, ADD3, MANBA, CLCN1, APBB1IP, SH2D3C, ADGRG3, LYL1, RUNX1T1, NDUFS1, ZNF181, CD3G, IL10RA, COBL, NCR3, VAPB, BANK1, RNASE1, SDK2, CR1L, AQP9, ABCA8, PELI1, GYG1, SLC14A1, MAP4, SLC25A27, TCEA3, RETREG1, RAP1GAP2, NRG4, MYO1B, MYOM2, TMEM176B, TLE3, MBP, MTRF1L, MBNL1, LRRFIP2, GRAP2, NFIB, NCKAP1, ITK, RNF150, IFT88, JAKMIP2, CECR2, GBP3, TBXAS1, ANK2, BID, ATP2C1, TLR10, MEF2C, ALDOA, KLRD1, MS4A6A, LTBP1, SEL1L3, TNS1, SOBP, REEP1, HINT3, ARAP2, CYTIP, RYR1, DST, SORBS1, PTPN22, ANKS1B, MYOC, FCN2, MYL2, MAMLD1, PDPN, NDUFS3, RBFOX2, ZNF385A, PTS, SLC37A4, CREB5, FGD2, PFDN4, USP6, HBA1, STRAP, MTIF3, SERPINB1, LAMB2, CD86, BMP4, RCAN3, OSBPL6, MCTP2, CARS2, PRRG4, SYPL2, BEST1, GPT2, HAVCR2, SOX6, CISD1, MAPRE3, CD22, PWWP3B, TRAT1, LRRC7, IP6K3, EEIG1, LONRF2, AFF3, HSH2D, CD79A, RSPO3, SLIT2, DAPP1, PALLD, HCLS1, ZFYVE9, PRRX1, ATP5MC3, LSP1, HBD, COX7A2, SELPLG, CD37, ZNF101, COQ8A, STK10, ARHGAP28, KCNH1, G6PD, HECTD2, ZNF302, ADGRF5, UNC13D, HTRA1, SMARCA1, DCAF6, FLNC, AOPEP, MAMSTR, ELF1, MASP1, FOS, CYC1, SCP2, CDC25B, MAGI2, PPM1N, IRF8, RUBCN, NEXN, LIMK2, NFKB2, MAPT, NKAIN1, VNN2, TMC8, FGFR1, RPL11, SCN7A, CLIC3, EYA4, SEC61G, PPP1R1C, SPDYA, LRRC25, FCHSD1, VSTM1, RBM47, BHLHE41, ABCC12, IGDCC4, DBI, SAMD3, EEF1B2, THBS1, CNN3, PRKN, DRC3, PYGL, ACSL1, PHYHD1, MYBPC1, TC2N, CLASP2, RRAGD, LGR4, ITGAX, RNF180, HEMGN, PTGS2, SKAP1, BOLL, SARAF, SKAP2, RPRD1A, TENM3, ELF4, PDE3B, LIN52, NCF2, GLRX, MAP1B, APIP, ANO5, SYNM, PLPP3, UQCC6, CALD1, MRPL20, STAT4, THEMIS2, SLC38A3, SH3BGR, NEDD9, AK3, SKIL, MYLK, ABLIM2, RWDD1, SPAG16, KCNQ5, TTN, CKMT2, GAREM1, ECI1, ERI3, PCGF5, HSPG2, ACHE, CYFIP2, PCMT1, NEB, WDR76, RND3, ALOX5AP, PIK3CG, MCUB, EFEMP2, SNX20, KCNT1, TNFRSF10C, LST1, RPL31, IL7R, GNPAT, CHST15, ST8SIA5, C1orf21, PKNOX2, SLC19A2, PHLDB1, ST3GAL1, ALPL, DRC8, S100A11, AQP3, ALAS2, FANCD2, ANKMY1, SPATS2L, ANKRD13D, SLC7A2, KYAT3, PTPRG, ANK1, MFAP4, RPL3L, RUBCNL, TAGAP, ITGB7, TBX3, MCEMP1, CCDC80, SMYD1, PROK2, PLB1, RFFL, BIVM, SSPN, ROBO1, HPS3, IKZF1, GAS6, CMTM3, CEACAM3, GPR160, ROPN1L, EPHB1, AKR1B1, CCDC125, GNLY, ANOS1, KCNJ15, GRB10, JAK3, LILRB3, PBX1, SLC6A1, SLC31A2, GRSF1, CAV1, DPP8, ANKRD44, AK6, ACAT1, SESN1, MSRB3, PLBD1, HADHB, FCRL5, GNA11, WAS, CD3D, SLC25A12, ID2, MFN2, DCN, CMC1, SPTBN1, BIRC3, TMEM176A, PTPN3, MYBPC2, ADGRA3, FN1, ARHGAP19, MIMS1, ACTB, VEGFA, ACADM, MYD88, PYGM, INKA2, FH, CRAT, LIFR, SEMA6D, OSBPL9, ARHGAP9, DAB2IP, WIPF3, MRPS15, RAC2, HDLBP, PEBP4, PMP22, EYA1, RAVER2, VWF, RPS27L, DNAI4, FBLN5, MYOZ1, DLD, MYL11, KCTD14, SGCE, MRPS22, PABIR2, NFIX, SRPK3, CAMSAP2, NLRC3, OSBPL1A, GAB3, SMIM19, ROBO2, PTPRE, PDGFRB, YWHAE, XIRP2, SLC9A7, ABTB2, ITGA4, R3HDM4, COXFA4, A2M, NDUFA5, BIN2, BCL2L1, PLA2G7, THBS4, SERINC5, HVCN1, PHKG1, TRIM72, CDH1, TYMP, TNFSF13B, LDB3, FLT1, LDB2, PCM1, PSD4, LAMA2, CXCL14, ITGB6, SYNPO2L, MRPL15, IFIT1, MTUS1, TIAM1, SLA2, MYO18A, KLHDC2, TNFRSF1B, JPH1, SCARA5, CD36, ATF4, GSN, CUL3, TRABD2A, TREM1, MYH7, ADAM8, MS4A3, MPC2, LARGE1, FAT3, GSTM4, UACA, BTK, ESRRG, KCNS3, EPB42, TRIM54, AUH, COPS8, CARHSP1, DUSP18, DGKA, NKIRAS1, PRKCZ, C3, ARHGAP45, CEACAM4, MGST1, SUCLA2, GPD1, PIK3R1, MYOM1, B3GNT5, SIGLEC10, PYHIN1, PPM1J, DDAH1, MYH6, VPS50, EEF1A2, MPDZ, THRB, RPL3, LILRA2, AKR1C2, TOMM7, MRPL46, TAP1, TNNT3, RIF1, ATP5MJ, GPD1L, SERPINF1, PLCG2, ERG, PHACTR1, PTPRJ, C1RL, ANP32A, RHOBTB3, HSPB1, FYTTD1, TNFAIP8, CHRNG, CADPS2, MRPL13, FLACC1, MYADM, MYLK3, EPAS1, LYRM7, MGST3, ADGRL2, ASB14, EFEMP1, ASPH, POLR2K, LYZ, SLC6A9, PTPRM, SIRPA, CAMK1D, SGCD, S100A8, ANKRD2, EMCN, GRB14, PTGR1, BPI, TMTC1, CARD16, DEPTOR, RASSF2, TEAD3, PPP1R12B, EPM2A, COL5A2, SCCPDH, NEIL3, ADA2, LRP6, VSIG1, VAV3, POU2AF1, CDHR4, NTN4, CD96, SUSD6, SMOC2, NPHP1, APBB2, JAML, UCHL3, PGGHG, ANKRD30B, MYH14, NEBL, RUNX1, ATP2A2, AAMDC, SIDT1, COL6A1, CNTNAP3, PHTF2, EVI2B, ATP5MC1, PLEC, PPP3CB, PCNT, PGD, ITGB1BP2, CYCS, GRK6, LTB, NFYB, PFKFB1, CLSTN1, SIGIRR, SELENOP, RNF149, ELAPOR1, PFN2, CMTM7, COX6C, CCDC69, RASAL3, SLAMF7, ABO, HAVCR1, PDGFRA, FGD3, PARP15, FILIP1L, PNKD, ABCA6, PDZD2, LHFPL6, PDE4D, KRT23, ACD, LAMB1, NRP1, AMOTL1, RPL27, GPNMB, TOR1AIP1, SLC1A5, PPIL6, STRIP2, INSIG1, BZW2, SH3BGRL3, MAST2, SIX4, DCAF12, SNTA1, POPDC2, WDPCP, TUBB1, PTGS1, ICAM3, DISC1, CYRIA, LUC7L2, SLC30A9, CDC42BPA, HTATIP2, CDH23, EPB41, FCRL3, HSD17B11, NDUFB9, CNPY3, ZBP1, TSPAN7, CTSF, CACNA2D4, HSPA4L, CNR2, NOVA1, PLA2G4C, LSMEM1, KCNN2, SYNPO, HLA-C, CASP8, RPL9, ZHX1, ST6GALNAC6, LMNB1, FRMD6, ERP27, ACTN2, GNAT1, HJV, ATP1B1, PDE4DIP, MB, PARD3, CD28, ATP2A1, FMO2, TMEM182, CORO1A, MLIP, DNAJC6, ADH1C, ASF1B, ENTREP1, SEMA6C, OBSCN, NAV2, VGLL2, PLCB4, SAMD4A, ART3, LAPTM4B, TRAF3IP3, MRPL51, GNAL, CCDC142, STAC3, FAM107B, AKAP1, POLDIP2, YAP1, NEK10, MYOZ3, OXNAD1, SLMAP, LYSMD3, CD3E, RPS6KA1, TCL1A, CMTM6, UNC13B, GLMP, POLE2, TJP1, RPL35, MBOAT2, MLC1, CIMIP2B, NUMB, CACNA2D1, TBX1, SEMA6A, RHOJ, UTP11, MYH7B, SLC16A6, MPIG6B, AKNA, PHYH, GHR, SMIM20, ARPC3, GRIP2, LMO7, ACYP2, TEAD1, SEPTIN10, KIR3DL1, MX2, PARVG
